Gene lists read by software from the paper's tables and supplementary files (Rummagene). Names were converted to human gene symbols, whatever the organism studied; row order is not kept.

Genes (6): F2, F7, F5, F3, ATP5PF, F8
Column: v1.xml-Table_1-Unnamed_0

Paper: PMC4485523
